Paper: PMC12270801
Gene lists read by software from the paper's tables and supplementary files (Rummagene). Names were converted to human gene symbols, whatever the organism studied; row order is not kept.

Column: mmc1.docx-2-Code
Genes (22): C6, C5, MIEN1, POLR3F, POLR3E, C9, CKLF, PLAC8, TBL1XR1, C4A, C2, C12orf57, C7, CDK5RAP1, CNOT11, CD82, SUPT20H, C3, POLR3H, NUCLEOLIN, BBS9, POLR3G
